Paper: PMC10548728
Gene lists read by software from the paper's tables and supplementary files (Rummagene). Names were converted to human gene symbols, whatever the organism studied; row order is not kept.

Column: 13059_2023_3068_MOESM2_ESM.xlsx-Table_S1_Human_PS_genelist-GeneName
Caption: Gene-set enrichment analysis of the 1145 human-specific positively selected genes was performed with KOBAS-i [**2**]  Additional file 2: Table S1. The List of Genes under Human-specific Positive selection. Table S2. Pathway Enrichment Analysis of Genes under Human-specific Positive Selection. Table S3. Disease Enrichment Analysis of Genes under Human-specific Positive Selection. Table S4. GO Enrichment Analysis of Genes under Human-specific Positive Selection. Table S5. The List of Genes under Human-specific Positive selection in the Non-coding Regions. Table S6. Pathway Enrichment Analysis of Genes under Human-specific Positive Selection in the Non-coding Regions. Table S7. Disease Enrichment Analysis of Genes under Human-specific Positive Selection in the Non-coding Regions. Table S8. GO Enrichment Analysis of Genes under Human-specific Positive Selection in the Non-coding Regions. Table S9. The List of Genes under Chimpanzee-specific Positive selection. Table S10. Pathway Enrichment Analysis of Genes under Chimpanzee-specific Positive Selection. Table S11. Disease Enrichment Analysis of Genes under Chimpanzee-specific Positive Selection. Table S12. GO Enrichment Analysis of Genes under Chimpanzee-specific Positive Selection. Table S13. The List of Genes under Balancing selection in both the Human and Chimpanzee Lineage. Table S14. Pathway Enrichment Analysis of Genes under Balancing Selection in both the Human and Chimpanzee Lineage. Table S15. Disease Enrichment Analysis of Genes under Balancing Selection in both the Human and Chimpanzee Lineage. Table S16. GO Enrichment Analysis of Genes under Balancing Selection in both the Human and Chimpanzee Lineage. Table S17. The List of Genes under Balancing selection in both the Human Lineage. Table S18. Pathway Enrichment Analysis of Genes under Balancing Selection in the Human Lineage. Table S19. Disease Enrichment Analysis of Genes under Balancing Selection in the Human Lineage. Table S20. GO Enrichment Analysis of Genes under Balancing Selection in the Human Lineage
Genes (910): AACS ABCA13 ABCA3 ABCB9 ACACA ACO2 ACOX3 ACTL6A ACTR10 ACVR2A ADCY8 ADGRE3 ADGRL1 ADGRL3 ADIRF AFF3 AGBL4 AGER AGK AGPAT1 AHRR AK4 AK6 AKR1B10 AKR1B15 AKR1C3 AKT2 ALDOC ALG9 ANAPC10 ANGPTL6 ANK3 ANKHD1 ANKHD1-EIF4EBP3 ANKIB1 ANKMY1 ANKRD17 ANKRD33B ANKRD6 ANKRD62 ANTXRL AP3B1 AP5B1 APCS APOBEC3G APOBEC3H APOC1 APOE ARHGAP15 ARHGAP24 ARHGAP39 ARID3B ARIH2 ARMH3 ARRB1 ASF1B ASH1L ASIP ASRGL1 ATAD2 ATG13 ATL3 ATP11A ATP13A3 ATP1A3 ATP5MK ATP6V0A1 ATRN ATRNL1 ATXN1 AURKA AZI2 B3GNT5 BAP1 BAZ2A BCAS2 BCAS3 BCL7C BICRAL BIRC6 BLVRA BMPR1A BRD3 BRD4 BRF1 BRINP2 BRIX1 BTBD18 BTBD6 BTN2A2 BTN3A2 BTNL3 C10orf88 C11orf87 C1D C1R C4BPA C4orf46 CA7 CACNA1B CACNA1C CACUL1 CAMLG CASKIN1 CASP2 CASP4 CATSPER3 CBFA2T2 CBFB CBL CCDC102B CCDC186 CCDC39 CCDC60 CCDC7 CCDC85B CCL17 CCL21 CCL28 CCNDBP1 CCNY CCS CCSER1 CD28 CD300LF CD33 CD46 CD96 CDC23 CDH12 CDH20 CDH8 CDH9 CDK2AP2 CDNF CDS1 CDS2 CEACAM3 CEACAM6 CEACAM7 CELF2 CEP15 CEP57L1 CERS6 CERT1 CES2 CES3 CETN3 CFAP119 CFAP298-TCP10L CFAP299 CFAP68 CFHR2 CFHR5 CHST5 CHSY3 CIAO2B CIMAP1C CIMIP7 CIROZ CKAP2 CKLF CKLF-CMTM1 CKS2 CLCF1 CLCN1 CLEC18A CLIC1 CLN5 CLPB CLSTN1 CLVS2 CLXN CMSS1 CMTM1 CNOT4 CNTN1 CNTN5 CNTNAP2 CNTNAP5 COG4 CORIN COX10 CPD CR1 CR1L CR2 CRB1 CRTAC1 CRYZL1 CSMD2 CSPG4 CSPP1 CSRNP3 CST5 CTF1 CTNNAL1 CTSF CTSV CUBN CUX2 CXCL13 CYP2C19 CYP2C9 CYP4F12 DAB1 DACH1 DAP3 DBF4 DCAF1 DCAF4L2 DCDC1 DCLK1 DCUN1D4 DDAH2 DEFB110 DEFB113 DENND1B DEPDC1 DEPTOR DGAT1 DKK2 DLG2 DLGAP4 DMC1 DMXL1 DNAH1 DNAH6 DNAH7 DNAJA2 DNAJB1 DNAJB14 DNAJC1 DNAJC11 DNAJC18 DNAJC3 DPP10 DPY19L4 DPYD DRC11 DST DUSP22 DUSP28 DYNAP DYNC1I1 ECH1 ECHDC2 ECI1 ECSCR EDC3 EEF1G EEIG2 EFCAB11 EIF1 EIF2AK2 ELAPOR2 ELF2 ELMOD3 ELN ELOVL7 ELP1 ELP4 EMB ENTHD1 EP400 EPB41L1 EPB42 EPHA3 EPHA6 EPHX1 ERBB4 ERCC3 ERCC8 ESR1 ETFDH EVPLL EXD3 EXOSC10 EXT1 EYS FAF1 FAM117A FAM204A FAM234A FAM25A FAR2 FBN2 FBRS FBXL4 FBXL7 FBXO30 FBXW11 FBXW7 FCGR2B FCHSD2 FER1L5 FIBP FILIP1L FKBP5 FKBP9 FLACC1 FNDC7 FNIP2 FOLH1 FOLR3 FOSL1 FOXN3 FOXO3 FOXP1 FOXP2 FRMPD1 FRYL GABRA2 GABRB2 GABRG3 GAL3ST1 GALNT13 GALNTL6 GATD3 GCN1 GEMIN4 GFOD2 GLOD4 GLRB GLUD1 GLYATL1 GMCL2 GMEB1 GORAB GOSR1 GOT1 GPATCH11 GPATCH2 GPATCH8 GPC5 GPI GPM6A GPSM3 GPT2 GRAMD1B GRAMD2A GREB1L GRID2 GRIK2 GRM5 GSTCD GSTK1 GSTM2 GSTM4 GTSF1 HBEGF HCN1 HDAC9 HEATR5B HENMT1 HERC5 HERC6 HGF HMGB1 HNRNPA0 HNRNPA1L2 HNRNPA3 HNRNPL HS6ST3 HSD3B1 HSP90AA1 HSPA14 HSPA1A HSPA1L HTN1 HTN3 HTT HYAL4 IGF2BP2 IGFL2 IHO1 IL15 IL23R ILDR2 IMMP2L INPP5A INTS12 INTU IPMK IRGM ITFG1 ITGA5 ITSN2 IZUMO3 IZUMO4 JTB JUNB KANSL3 KCNAB1 KCNIP2 KCNIP3 KCNQ3 KCTD3 KCTD5 KDF1 KDM2A KHDC1L KIAA0232 KIAA0825 KIAA1217 KIF11 KIF27 KIF5C KITLG KMT2A KRTAP5-6 KRTAP9-6 KRTAP9-7 KRTAP9-9 LAMB2 LAMTOR3 LARP1B LCN1 LCN2 LGALS13 LGALS14 LGALS4 LGALS7B LILRA2 LILRA6 LILRB2 LILRB3 LILRB5 LIMK1 LIX1 LMO3 LNP1 LOC102724023 LPP LRFN5 LRMDA LRRC49 LRRC4C LRRC69 LRRC9 LRRTM4 LSM2 LUC7L LY6G6C LYG1 LYPLA1 LYZL2 MACIR MACROD2 MAD1L1 MAL MALL MAP3K13 MAP4K5 MAPK10 MBD5 MBNL1 MBOAT2 MCF2L2 MEF2C MEI4 MEIS2 MEMO1 MET METTL15 METTL3 MGAT4C MIA2 MIMS2 MITF MKLN1 MLLT10 MMP20 MMP28 MMRN2 MNAT1 MOB3A MOK MORC3 MPIG6B MR1 MRPS27 MRPS5 MRPS6 MRRF MS4A4A MSH5 MT1G MT1H MT1X MTA1 MTCL2 MTHFD1L MTOR MTRF1 MUC19 MUC6 MYCBP2 MYLK3 MYO9A MYOZ1 NAA16 NAE1 NANOG NAP1L1 NBEA NBEAL1 NCOA4 NDRG3 NEK3 NELFA NETO2 NEURL3 NFIB NFYA NGDN NHP2 NHSL3 NIFK NKX6-2 NOLC1 NOTCH4 NOXA1 NPAT NPHP1 NR6A1 NRXN1 NRXN3 NSD2 NSMAF NSMCE2 NSMF NTRK2 NUBP1 NUDC NUP210L NYAP2 OARD1 OBP2A OCIAD1 OR10G8 OR10G9 OR1E1 OR2L13 OR2L2 OR2L3 OR2L5 OR3A2 OR5B21 OR9G1 OR9G9 ORC2 ORC6 OVCH2 OVOL1 OXCT1 P2RY11 P4HTM PAIP2B PAQR5 PARN PARP11 PBX2 PC PCBD2 PCCA PCDH15 PCGF6 PCNA PDCD11 PDCD2L PDCD6 PDE7B PDXDC1 PES1 PEX5 PFKFB2 PHACTR1 PHACTR4 PHAF1 PHF24 PHF7 PHKB PHKG2 PIANP PIGS PIGV PILRA PILRB PITPNM1 PITPNM2 PLA2G4A PLAC9 PLCH1 PLCXD2 PLEKHA5 PLG PNLIP PNPLA7 POLD4 POLK POLR3H POTEB POTEB2 POTEB3 POU2F2 PPAN PPAN-P2RY11 PPP2R5A PPP2R5C PPP4R4 PPRC1 PRB1 PRDM7 PRDM9 PRDX2 PRKAR2A PRKCQ PRKRIP1 PRODH PROM2 PRPF38B PRSS27 PSMA1 PSMD11 PTCD2 PTF1A PTGES2 PTGES3 PTH2R PTP4A1 PTPN13 PTPN4 PTPRG PTPRK PURA PXN QRICH1 QTMAN RAB11FIP3 RAB13 RAB28 RAB37 RAB3B RAB42 RAB5IF RAB8A RAD1 RAD17 RAD51B RAET1G RALGAPA2 RALYL RAP1GDS1 RAPH1 RASAL2 RASSF5 RB1 RB1CC1 RBBP4 RBFOX2 RBM34 RBMS2 RCOR1 RDM1 RERG REX1BD RFFL RHBDD1 RHPN2 RIMS1 RMND5B RNASEH2A RNF2 RNF220 RNF40 RNPEPL1 RNPS1 ROBO1 ROCK1 ROR1 RPL21 RPLP0 RPP25 RPS27 RPS6KC1 RPTN RSPH3 RTN1 RTN3 RUBCN RUNDC3B RUSC1 SAE1 SALL3 SAR1B SCAF11 SCFD2 SCN4A SCP2 SCRT1 SEC24A SELENOH SEMA5A SESN1 SF3B3 SGTB SHCBP1 SHLD2 SHMT1 SHTN1 SIGLEC12 SIGLEC15 SIK2 SIX4 SKA2 SLA2 SLC25A33 SLC25A40 SLC2A14 SLC35F1 SLC4A10 SLC4A9 SLC5A3 SLC9A1 SLCO5A1 SLFN11 SLITRK5 SMG7 SMIM33 SNCG SOX6 SP100 SPACA7 SPAG17 SPATA31D3 SPATA31F1 SPATA7 SPATS2 SPIDR SPOCK3 SPON1 SPOP SPTBN2 SPTY2D1 SQLE SRARP SRGAP1 SRP9 SRPRB SSH1 ST3GAL6 STAC STARD13 STK3 STMND1 STRADB STX6 SUGCT SUGT1 SUMO2 SYCP1 SYCP2 SYNC SYNE1 SYNPO2L SYT1 SYT15 SYT16 TAF12 TAF15 TALDO1 TARDBP TAS2R38 TAS2R39 TAS2R40 TBXAS1 TCAF1 TCEA1 TCF4 TCHH TCP10L TECR TENM2 TET1 TEX101 TEX2 TF TGIF2-RAB5IF TIMM23 TIMM23B TK2 TMEM139 TMEM201 TMEM222 TMEM230 TMEM231 TMX2 TNFRSF10A TNFRSF10C TNFRSF10D TNS3 TOMM20 TOMM40 TOP6BL TOX4 TPBGL TPCN1 TPK1 TPM4 TRAF7 TRAFD1 TREM2 TREML1 TRHDE TRIB2 TRIM37 TRMT44 TRNP1 TSLIG1 TSN TTBK2 TTC14 TTC28 TTC36 TTLL2 TUT1 TYR UBA52 UGGT2 UGT1A10 UGT1A7 UGT1A8 UGT1A9 UGT2B10 UGT2B7 ULBP2 USF3 USH2A USP6 USP6NL USPL1 VARS1 VPS13D VPS26A VPS35 WDFY2 WDFY3 WDR37 WDTC1 WIPF2 WNT2 WNT9B WWC2 WWP2 XPO1 YBX1 YOD1 YY1AP1 ZBTB17 ZBTB44 ZBTB8B ZC3H6 ZCCHC14 ZCWPW2 ZDHHC18 ZEB2 ZFHX4 ZFTA ZHX1 ZHX1-C8orf76 ZMYND11 ZNF124 ZNF141 ZNF160 ZNF181 ZNF232 ZNF331 ZNF333 ZNF384 ZNF385A ZNF404 ZNF407 ZNF415 ZNF440 ZNF443 ZNF473 ZNF491 ZNF514 ZNF516 ZNF521 ZNF609 ZNF616 ZNF680 ZNF688 ZNF708 ZNF732 ZNF747 ZNF761 ZNF764 ZNF765 ZNF765-ZNF761 ZNF768 ZNF782 ZNF813 ZNF83 ZNF852 ZNRF2 ZSCAN5A ZSWIM5

Column: 13059_2023_3068_MOESM2_ESM.xlsx-Table_S5_Human_PS_NC_genelist-GeneName
Genes (279): ACTL6A ADCY8 AFF3 AGBL4 AGER AGPAT1 AHRR AKT2 ANAPC10 ANK3 ANKRD17 AP3B1 APCS APOBEC3H ARHGAP15 ASF1B ATP5MK ATRN AZI2 BCAS3 BLVRA BRD3 BRD4 BTN2A2 CACNA1C CATSPER3 CBL CCDC7 CCL17 CCL21 CCS CCSER1 CD28 CD300LF CDC23 CELF2 CERS6 CES3 CFAP299 CFAP68 CFHR5 CHST5 CHSY3 CIAO2B CIMIP7 CIROZ CKS2 CLCN1 CLEC18A CLN5 CMSS1 CMTM1 CNTN1 CNTN5 CNTNAP2 CNTNAP5 COG4 COX10 CRTAC1 CSMD2 CTSF CUX2 DBF4 DCDC1 DCLK1 DCUN1D4 DEFB113 DENND1B DEPTOR DGAT1 DKK2 DLG2 DNAJC18 DPP10 DST DYNAP ECH1 ECI1 EFCAB11 ELOVL7 ELP1 EPHX1 ESR1 EVPLL EXT1 FAM117A FBXW11 FBXW7 FCHSD2 FILIP1L FKBP9 FNDC7 FOXO3 GABRA2 GABRB2 GABRG3 GCN1 GEMIN4 GLRB GORAB GPATCH2 GPATCH8 GPC5 GRAMD1B GRID2 GRM5 HBEGF HENMT1 HMGB1 HS6ST3 HTN1 HTT IL23R IMMP2L IPMK IRGM IZUMO3 JTB KCNAB1 KCNIP3 KCNQ3 KDM2A KIAA0825 KIF5C KITLG KRTAP5-6 KRTAP9-7 LARP1B LCN2 LPP LRFN5 LRMDA LRRC69 LRRTM4 LUC7L MACIR MACROD2 MAD1L1 MAPK10 MBNL1 MBOAT2 MEF2C MITF MKLN1 MMP20 MMP28 MNAT1 MR1 MRPS6 MSH5 MT1X MTHFD1L NAA16 NAE1 NELFA NFIB NGDN NIFK NOLC1 NOXA1 NR6A1 NRXN1 NRXN3 NSMAF NSMCE2 NSMF NYAP2 OBP2A OR2L3 OR9G1 OR9G9 OVCH2 OVOL1 P2RY11 P4HTM PARN PCCA PHACTR1 PHACTR4 PHF24 PHF7 PLA2G4A PLAC9 PLG POLD4 POTEB POTEB2 POTEB3 PPP2R5A PPP2R5C PSMA1 PTF1A PTGES2 PTPRK PURA RAB13 RAB28 RAB8A RAD17 RAD51B RAET1G RALYL RAP1GDS1 RASAL2 RASSF5 RB1 RERG RIMS1 RNASEH2A RNPEPL1 ROBO1 ROR1 RPL21 RTN1 RUNDC3B SCP2 SESN1 SLC35F1 SLC4A10 SLC5A3 SLC9A1 SLCO5A1 SLFN11 SMIM33 SOX6 SPAG17 SPATA7 SPOCK3 SPON1 SPTY2D1 SQLE SRARP SRGAP1 STAC STX6 SUGCT SYT16 TAF12 TCEA1 TCHH TECR TENM2 TEX2 TIMM23B TMEM201 TMEM222 TMEM230 TNFRSF10D TOMM20 TPK1 TRHDE TRIB2 TTBK2 TTC36 TYR UGGT2 UGT1A10 UGT1A7 UGT1A8 VARS1 WWC2 ZBTB17 ZC3H6 ZCCHC14 ZFHX4 ZNF331 ZNF333 ZNF384 ZNF385A ZNF407 ZNF440 ZNF521 ZNF609 ZNF761 ZNF764 ZNF768 ZNF782 ZNRF2 ZSWIM5

Column: 13059_2023_3068_MOESM2_ESM.xlsx-Table_S9_Chimpanze_PS_genelist-GeneName
Genes (882): ABCC10 ABCC6 ABCC8 ABCG2 ABI2 ACIN1 ACKR5 ACSF2 ACTN3 ACVR1C ADAMTS17 ADAMTS6 ADAMTS9 ADD2 ADIPOR2 ADO AFF1 AFF3 AGBL4 AGBL5 AIM2 AK9 AKAP13 AKAP3 AKAP6 AKT2 ALDH2 ALPL AMBRA1 AMOTL1 ANAPC15 ANAPC7 ANKRD13A ANKRD30B ANKRD52 ANO1 ANXA2 ANXA7 AOAH AP4E1 APBB2 APBB3 ARF3 ARF4 ARHGEF15 ARID1A ARID2 ARID3A ARK2C ARL14EP ARNT ARPC1A ARPC1B ASH1L ASIC1 ASXL2 ASXL3 ATE1 ATF1 ATF7 ATF7-NPFF ATF7IP2 ATG9B ATM ATP2A1 ATP4A ATP8B4 ATXN2 ATXN2L AURKB AVIL B4GAT1 B9D1 BABAM2 BBS1 BCAP29 BCAR3 BCDIN3D BCL7C BDH2 BICD1 BICRAL BIRC6 BLNK BMP1 BMPR1B BMPR2 BPNT1 BRAP BRAT1 BRMS1 BSN BTBD19 BTLA BTN2A2 BTN3A1 C10orf105 C11orf65 C14orf119 C15orf61 C3orf62 C5orf58 CA12 CACNA1D CACNB3 CADM1 CALCB CAMK1D CAPN3 CAPZB CATSPER1 CATSPERE CBY2 CCAR1 CCBE1 CCDC170 CCDC183 CCDC63 CCDC7 CCDC80 CCKBR CCM2 CCND3 CCNF CCNT1 CCNY CCR1 CCS CD248 CD28 CD2BP2 CD58 CDH23 CDH24 CDKAL1 CDYL CEMIP2 CENPA CEP20 CFHR4 CHCHD1 CHD7 CHKA CHRNA7 CHSY3 CIB4 CILP CILP2 CIRSR CLK2 CLPTM1L CLPX CLVS1 CMTM6 CNFN CNPY2 COG3 COG6 COL25A1 COL27A1 COX14 CRACDL CRAMP1 CRYZL2P-SEC16B CS CSAD CSPG5 CTF1 CTIF CTNNA3 CTSK CTXND2 CUL9 CUX2 CYP19A1 CYP3A43 CYP46A1 CYP4F12 CYP4F3 DAB1 DAG1 DAPP1 DCAF11 DCAF4 DCTPP1 DDX10 DDX23 DDX60 DDX60L DECR2 DEFB134 DEFB135 DEFB136 DHDDS DHX30 DIP2B DKK2 DMPK DMTF1 DMTN DMWD DMXL2 DNAH1 DNAH10 DNAH8 DNAI1 DNAJB14 DNAJC1 DNAJC22 DNMT1 DPP6 DRC2 DSG1 DTNA DTNB DUS4L-BCAP29 DUXB DYNC1LI2 DYNLT4 DZANK1 ECHDC3 EEFSEC EFR3B EGF EHBP1 EIF2B3 EIF3G EIF5B ELAVL4 ELF1 ELK4 ELOVL2 ELOVL7 EML2 ENKD1 ENTHD1 ENTREP3 EPC1 EPC2 EPN2 ERCC1 ERCC2 ERICH6B ESD EXOC2 EXOC3L2 EXOC4 EXOSC7 EYA2 EYS FAF1 FAIM2 FAM149B1 FAM162A FAM168A FAM184B FAM185A FAM186A FAM193A FAM219A FAM221B FAM227B FAM47E FAM47E-STBD1 FAM76A FAM78B FARS2 FBN1 FBRS FBXL13 FBXL18 FBXL19 FBXL2 FCER2 FCGRT FCHO1 FCHO2 FGD4 FGF17 FHOD3 FIG4 FIGLA FJX1 FKBP1A FLNC FMNL3 FNBP1L FNIP2 FNTA FOSB FOXD1 FOXK1 FRAS1 FRMD5 FSAF1 FUT9 FXR2 FZD5 GABBR2 GAL3ST3 GALK1 GALK2 GALNT13 GALNT17 GANC GATAD2A GDPD3 GFOD2 GIMAP7 GIPC2 GIPR GIT2 GLDN GLT6D1 GMPR2 GNAS GNB3 GORAB GP1BB GP2 GPATCH2 GPATCH3 GPD1 GPN2 GPR39 GPR4 GRIN2D GRM8 GRWD1 GTF2H5 H2AC20 H2AZ1 HABP4 HAT1 HAUS2 HCN1 HCN3 HDAC4 HEBP2 HERC4 HERPUD2 HFE HHIPL1 HINT2 HKDC1 HLA-A HLA-DRB1 HMGB1 HMGXB3 HOOK3 HRCT1 HSD17B6 IARS2 IDH2 IFT140 IFT81 IFTAP IGSF3 IHO1 IKZF3 IL18BP IL27RA IMP4 IQCE IQCJ-SCHIP1 ITGAL ITGB6 ITGB7 ITPKB ITPR1 JMJD7-PLA2G4B KALRN KANK1 KANSL2 KCNAB1 KCNC1 KCND2 KCNH3 KCNIP4 KCNJ14 KCNK18 KCNU1 KHDRBS2 KIAA1671 KIAA2012 KIF2C KIF5A KIF5C KLHL25 KLHL32 KLHL42 KLRG1 KPNA1 LAMTOR1 LATS1 LCN15 LCORL LEKR1 LGI3 LHX4 LIMA1 LIN28A LOXHD1 LRCH1 LRP2BP LRRC10B LRRC59 LRRC7 LRRTM3 LRRTM4 LRTOMT LYSMD2 LYZL6 M6PR MACF1 MAGI3 MALRD1 MAML2 MAML3 MANSC4 MAP3K10 MAP4 MAPK10 MAPK3 MAPK7 MAPKAP1 MAPRE3 MARK4 MBD5 MCL1 MDM2 MECOM MEGF8 METTL15 MFAP4 MFN2 MIGA1 MIGA2 MITF MKLN1 MOCOS MPHOSPH9 MPPED2 MS4A4E MSH4 MSRA MTRF1L MTTP MTX1 MUC1 MUC12 MUC3A MVP MYH10 MYH11 MYL11 MYOD1 MYT1L NAA25 NABP1 NAE1 NCAM1 NCKAP5L NCOA5 NCOA6 NDUFAF4 NEDD8 NEDD8-MDP1 NEDD9 NFE2L3 NFKBID NHSL1 NKAIN2 NLRC4 NME4 NOBOX NOP58 NOS3 NPM2 NPR2 NR3C1 NRF1 NRL NRXN3 NTAN1 NTN1 NUCKS1 NUMA1 NUMB NUP214 NUPR1 NXPE2 OLAH OPA3 OR8S1 ORAI3 ORM1 ORM2 OTOG P3H3 P4HA1 PACS1 PAGR1 PALLD PAN2 PARP1 PARP15 PARP9 PCBD2 PCCB PCDH15 PCDHA1 PCDHA10 PCDHA11 PCDHA12 PCDHA13 PCDHA2 PCDHA3 PCDHA4 PCDHA5 PCDHA6 PCDHA7 PCDHA8 PCDHA9 PCDHAC1 PCDHAC2 PCK2 PCMT1 PCNP PDE12 PDE1C PDE3B PDS5B PDXDC1 PELI1 PEX5L PGAM5 PGAP6 PGC PGLYRP2 PGLYRP4 PHACTR4 PHF14 PHF2 PHF21A PHIP PHTF1 PIGK PIGV PIK3C2B PIP5K1A PKHD1 PKLR PLA2G4B PLA2G4F PLEKHO1 PLG PLK3 PLPPR1 PLXNA4 POFUT4 POGZ POLR1G POLR2F POLR2I POMC POU5F1B PPARGC1A PPL PPP1R12A PPP1R13L PPP1R35 PPP2R2B PPP4R3B PPP5C PREB PRH1 PRH1-TAS2R14 PRKAR2A PRKG1 PRKN PRR14 PRR30 PSKH2 PSMA1 PSMB11 PSMB5 PSMG3 PTCH2 PTPN18 PTPN5 PUS10 PVRIG PXDN QPCTL QSOX1 RAB2A RAB42 RABGAP1L RACGAP1 RAD51B RAD9B RAET1E RAG1 RAG2 RANBP10 RANGRF RAP1B RARG RASSF8 RBKS RBM14-RBM4 RBM19 RBM4 RBM4B RBM6 REDIC1 RERE RFX2 RGMB RGS17 RGS3 RHOA RIMS2 RIN1 RIT1 RNASEL RND1 RNF112 RNF121 RNF170 RNF182 RNF220 RO60 ROBO2 RPH3A RPRD2 RPS11 RPS6KA1 RPS8 RSBN1 RSPH6A RSPH9 RTTN RUFY4 RUNX2 RUSC1 S100A10 S100A12 S100A9 SASH1 SCAMP3 SCAPER SCFD2 SCG3 SCHIP1 SDC4 SEC14L5 SEC16B SEC24C SEMA3D SENP7 SEPHS2 SEPTIN5 SERAC1 SERGEF SETD1A SETDB1 SF3B2 SF3B4 SFTPC SGCD SGCG SGF29 SGPP1 SH2B1 SHBG SHCBP1 SHTN1 SIK3 SIRPB1 SIX5 SLC12A5 SLC18A2 SLC25A35 SLC26A5 SLC26A6 SLC35A4 SLC35E3 SLC35G2 SLC60A1 SLC9A1 SLC9B1 SLC9B2 SLIT3 SLX4IP SMAD9 SMARCC1 SMARCD1 SNAP23 SNRPD2 SNX14 SNX27 SNX29 SOX15 SP7 SP9 SPAAR SPACDR SPAG8 SPATA31G1 SPATS2 SPDYE4 SPEF2 SPIDR SPMIP11 SPMIP4 SPOCK3 SPPL2A SPTBN2 SPTBN5 SRA1 SRGAP1 SRGN SSBP3 STAG1 STAG3 STARD9 STAT2 STK3 STRIP2 STX12 STX6 SUMO4 SUPT3H SUPT6H SUPV3L1 SV2A SYNCRIP SYNDIG1 SYNJ1 SYS1 SYT7 SYTL3 TAB2 TAF12 TAS2R20 TBC1D10B TBCB TBX1 TCF12 TCF23 TCF4 TCTN1 TEAD1 TEDC2 TEKT5 TENM2 TET1 TET2 TEX264 TFDP2 TFEB TFEC THAP1 THBS3 TIAL1 TINF2 TIPE3 TJAP1 TLR9 TM4SF4 TMBIM6 TMED8 TMEM120B TMEM131 TMEM132D TMEM141 TMEM184A TMEM204 TMEM214 TMEM243 TMEM64 TMEM87A TMEM89 TMEM8B TMOD4 TMPRSS2 TNIP2 TNPO1 TNRC18 TOR1AIP1 TPH1 TPP2 TRAFD1 TRAK1 TRIM4 TRIM67 TRMT10C TROAP TRPC6 TRPM3 TRRAP TSC22D4 TSFM TSGA10 TTBK1 TTC27 TTC3 TTC7B TUFM TULP4 TWF2 TXNDC15 TXNDC9 TYROBP UBAC2 UBE2E2 UBE2H UBE2L5 UBXN11 UCMA UGT2B7 UNC13B USP3 USP33 USP34 USP4 VCP VEPH1 VMA22 VMP1 VPREB1 VPS26A VPS29 VPS37D VPS39 VPS45 VPS72 VSIR VTCN1 WAPL WDR18 WDR5B WDR82 XDH XPNPEP1 YEATS4 YIF1A YIPF4 YJEFN3 ZBED8L ZBTB20 ZBTB24 ZBTB34 ZBTB39 ZC2HC1B ZC3H12D ZC3H18 ZCWPW1 ZDHHC24 ZDHHC3 ZKSCAN5 ZNF106 ZNF518A ZNF605 ZNF629 ZNF655 ZNF662 ZNF688 ZNF713 ZNF740 ZNF747 ZNF764 ZNF768 ZNF771 ZNRF2 ZNRF4 ZSCAN5A ZSWIM5 ZSWIM8 ZZZ3

Column: 13059_2023_3068_MOESM2_ESM.xlsx-Table_S13_HC_BS_genelist-GeneName
Genes (63): ACTR3C AK5 AKR1E2 ARHGAP24 ATP6V0E2 AXDND1 C8B CCDC169 CCDC169-SOHLH2 CFAP95 CLCA2 CNBD1 CNTNAP2 CNTNAP5 COL11A1 CRHR1 DIPK2A FAM114A1 GPLD1 HEATR1 HLA-DPA1 HLA-DPB1 HLA-DQA1 HLA-DQB1 HLA-DRB1 HLA-DRB5 IGFBP7 IGSF10 IL20RA KALRN KCNJ12 KCNJ18 LGALS8 LINC02210-CRHR1 LRP5 LUZP2 MANBA MCUB MRS2 MS4A6E NUP210 OR13C2 OR13C5 OR2AK2 OR2H1 OR2L13 OR4C3 OR51B5 OR51B6 OR5AC2 OR6J1 PAK5 PRDM5 RGS6 RNF150 SH2B2 SLC1A2 SLC24A4 SLC25A24 SMIM28 SPRR2G SUCLG2 ZNF616

Column: 13059_2023_3068_MOESM2_ESM.xlsx-Table_S17_Human_BS_genelist-GeneName
Genes (593): ABCA4 ABCC11 ABCC6 ABO ACBD5 ACSM5 ACTR3C ADAM28 ADAMTS12 ADAMTS13 ADAMTS3 ADAMTSL1 ADCY5 ADGRL3 AGBL1 AIMP2 AK5 AKR1E2 ALDH1L1 ALG8 AMTN ANK2 ANKRD16 ANKRD30B ANKS1B ANO1 ANTXR1 APBB1IP APIP APOL3 AQP4 ARHGAP24 ARHGAP42 ARHGEF18 ARPC5 ARSB ART1 ART3 ART5 ATP6V0E2 ATRNL1 AXDND1 BAAT BARD1 BCAR3 BCKDHB BICC1 BICD1 BNC2 BTN3A1 BTN3A3 BTNL2 C1GALT1 C22orf42 C6orf15 C8B C8orf33 CA8 CABS1 CACNA2D3 CADPS CAMK1D CAPN12 CARD8 CATSPERE CBX7 CCDC146 CCDC149 CCDC169 CCDC169-SOHLH2 CCDC183 CCDC38 CCDC85C CCDC91 CCHCR1 CCNK CCSER1 CD300C CD300LB CD81 CDA CDC14B CDH23 CDSN CECR2 CEMIP2 CEP112 CEP20 CFAP54 CFAP95 CFHR4 CHD1L CHP1 CHRNB3 CLCA2 CLDN10 CLDN16 CLEC12A CLEC1A CNBD1 CNGA3 CNR2 CNTN6 CNTNAP2 CNTNAP5 COG6 COL11A1 COL21A1 COL24A1 COL25A1 COL26A1 COL2A1 COL4A3 COL5A2 COMMD10 CPA3 CPE CPNE4 CPXM1 CRACD CRHR1 CRTAP CSMD1 CSMD2 CSMD3 CTNNA3 CUX1 CWF19L2 CXCL10 CXCL11 CXCL16 CXCR1 CYB5A CYBRD1 CYP4F12 CYP4F8 CYP4V2 CYP7A1 DCAF5 DCC DCDC2C DCHS2 DCK DCUN1D2 DEF8 DEFB123 DEFB134 DEFB135 DEFB136 DEPDC7 DHCR24 DHFR DIPK2A DLC1 DLEC1 DLG2 DMBT1 DNAH6 DNAJC25-GNG10 DUOX1 DUXA ECE1 EID2 EIF3D ELAPOR1 ELAPOR2 ELF1 ENTREP2 EPPIN EPPIN-WFDC6 ERBB4 ERC1 ERG ESR1 EXOC3L2 EYS F2R FABP3 FAM114A1 FANK1 FBXO40 FCER2 FGD5 FHIT FMO5 FRAS1 FRMD4B FSTL5 FUCA1 FXN GALC GALNT17 GBP2 GBP7 GCH1 GCOM1 GIMAP4 GLB1 GLT6D1 GLYATL1 GNG10 GPLD1 GRID1 GRIN2A GRM5 GTF2IRD1 HEATR1 HFE HIBADH HIP1 HJURP HLA-A HLA-DPA1 HLA-DPB1 HLA-DQA1 HLA-DQA2 HLA-DQB1 HLA-DQB2 HLA-DRA HLA-DRB1 HLA-DRB5 HLA-F HLCS HPCAL4 HPSE2 IFI16 IGFBP7 IGSF10 IGSF5 IL20RA IL32 IL34 IQGAP2 ITGA1 ITGB5 ITGBL1 ITLN2 JMJD7-PLA2G4B JRK KALRN KANK1 KCNAB1 KCNJ12 KCNJ18 KCNK2 KDM4C KIAA0040 KL KLHL1 KLHL24 KRT83 KRTAP19-8 KRTAP5-10 KRTAP5-9 LAMC2 LCN15 LDB3 LDHA LDHC LDLRAD4 LGALS8 LGR5 LIMCH1 LIMD1 LINC02210-CRHR1 LINGO2 LIPI LONP2 LOXL2 LRP1B LRP5 LRRTM4 LTBP1 LUZP2 LY75 LY75-CD302 LYZL6 MAEA MAGI2 MALRD1 MAMDC2 MANBA MAP3K21 MARCO MCM9 MCUB MDGA2 ME3 MIA2 MMP25 MMP26 MOBP MOG MPHOSPH9 MROH2A MRPL42 MRPL50 MRPS6 MRS2 MS4A6E MSH3 MSR1 MTARC1 MTARC2 MUC12 MUC22 MUC3A MXD3 MYH11 MYLK4 MYO1B MYO3A MYOM2 MYOZ2 MYZAP NAV2 NBAS NBPF6 NCAPG2 NCMAP NDUFA12 NDUFAF6 NEDD4L NIPA2 NKAIN3 NLGN1 NMRK1 NOTCH4 NSUN4 NSUN6 NT5C1A NTN4 NUBPL NUP210 NUP54 NUTM1 OAS1 OAS3 OLAH OPN4 OR10A2 OR10A4 OR10C1 OR11A1 OR13C2 OR13C5 OR1A2 OR1M1 OR1N2 OR2AK2 OR2H1 OR2L13 OR4C3 OR51B5 OR51B6 OR51F1 OR52J3 OR52M1 OR52N2 OR56B4 OR5AC2 OR5AU1 OR6J1 OR6N1 OR7E24 OR7G1 OR7G2 ORC5 OTOP1 PAK5 PALM2AKAP2 PANK1 PARP15 PATJ PCDH15 PCDHA1 PCDHA10 PCDHA11 PCDHA12 PCDHA13 PCDHA2 PCDHA3 PCDHA4 PCDHA5 PCDHA6 PCDHA7 PCDHA8 PCDHA9 PCDHAC1 PDE1C PDE4D PDE6C PDHX PDILT PDSS1 PELO PGBD5 PGCKA1 PGLYRP4 PHF2 PIEZO2 PINK1 PKD1L1 PLA2G4B PLET1 PLG PLGRKT PMS2 POLN POLR1E POU5F1 PPP1R11 PPP1R12B PPP1R1C PRDM5 PRELID1 PREX2 PRH1 PRH1-TAS2R14 PRKACB PRKCE PRKN PSORS1C1 PTCHD3 PTPRB PUS7 PXK PXN PYDC2 QTGAL RAB24 RAI14 RASSF2 RASSF6 RBFOX1 RBM11 REG4 RELN REXO4 RGS6 RGS7 RIGI RIMS2 RINT1 RIPOR2 RNF144B RNF150 RNF182 RNF39 RPL24 RPS6KA2 RPSA RRP12 RUFY4 S100A9 SAMD12 SCD5 SCGB3A2 SCIN SCP2 SEMA3A SEMA3E SEPTIN11 SGCG SH2B2 SH3RF3 SHANK2 SHF SKAP2 SLC12A6 SLC13A2 SLC17A5 SLC1A2 SLC1A6 SLC24A4 SLC25A21 SLC25A24 SLC25A48 SLC27A6 SLC28A3 SLC2A1 SLC2A9 SLC35B3 SLC35D2 SLC38A9 SLC52A3 SLC9C1 SLC9D1 SLIT3 SMARCB1 SMCO2 SMIM28 SMR3A SMYD3 SNTG2 SNX19 SNX31 SOCS2 SOHLH2 SP100 SP140L SPAG16 SPATA16 SPEF2 SPINK14 SPINK2 SPINT4 SPMIP4 SPRR1B SPRR2D SPRR2G SPRR3 SPTBN5 SQOR SRSF8 ST6GALNAC3 STAU2 STIM1 STK32A STK39 STKLD1 STPG2 SUCLG2 SVEP1 SVIL SYCE3 SYCP2L TAFA5 TANC1 TAS2R20 TAS2R50 TBC1D7 TBC1D7-LOC100130357 TCP11L1 TEC TERF1 TESPA1 TGM6 TLK1 TMEM106B TMEM117 TMEM128 TMEM132C TMEM135 TMEM141 TMEM156 TMEM167A TMEM63C TMPPE TMPRSS2 TMPRSS7 TRAPPC5 TRAPPC8 TRPC6 TSBP1 TSPYL5 TTC6 UBE2D4 UGT2B4 ULK4 UMPS URGCP URGCP-MRPS24 VNN1 VPREB1 VSTM5 WDR75 WFDC6 WFDC8 WNT7A WWTR1 XRCC4 YAE1 ZC3H11A ZFP57 ZIM3 ZMYND15 ZNF114 ZNF189 ZNF211 ZNF283 ZNF354A ZNF354B ZNF420 ZNF426 ZNF549 ZNF568 ZNF616 ZNF695 ZNF773 ZNF774 ZNF780A ZNF85
